Paper: PMC5900032
Source: Rummagene, which extracts columns of genes from supplementary tables. Genes are given as human symbols even where the study used another organism, and not in the table's order.

Column: table_4.xlsx-Sheet1-GeneName
Caption: Click here for additional data file
Genes (506): ABCA1, ABCB4, ABCC3, ACP3, ADAM19, ADAM28, ADCY3, ADD2, ADGRA2, ADGRE1, ADGRE3, ADRB1, AFAP1L1, AFF3, AHR, AIM2, AKR1C3, AKR1C4, ALCAM, ALOX5, ALOX5AP, ALPK1, ANK1, ANTXR2, ANXA5, APP, ARHGAP22, ARHGAP40, ARHGEF17, ARMH1, ASPM, ASS1, ATP6V0A1, ATXN1L, AXL, BACE2, BAIAP3, BANK1, BASP1, BATF3, BCAR3, BCAS1, BCAT1, BCL11A, BCL7A, BEGAIN, BEND4, BEST1, BIK, BIRC3, BIRC5, BLK, BLNK, BMAL2, BMF, BRIP1, BRSK1, BTK, BTLA, BTNL9, C10orf105, C19orf38, C2, C3, C6orf132, CAPG, CAPN5, CBFA2T3, CBLN3, CCDC50, CCL23, CCR7, CD160, CD19, CD1C, CD2, CD22, CD24, CD33, CD5, CD70, CD74, CD79A, CD82, CDC42BPB, CDCA7L, CDH1, CDH23, CDHR1, CDK14, CDKN1A, CELA1, CELSR1, CFHR3, CHST15, CIITA, CKB, CLEC10A, CLEC17A, CLIC2, CLIC4, CLMB, CLMN, COBLL1, COCH, COL19A1, COL4A3, COL4A4, COL8A2, COL9A2, COL9A3, COLQ, COTL1, CPNE5, CR2, CRIP2, CROT, CSF2RA, CT45A5, CUEDC1, CXCR3, CXCR5, CXorf38, CYB561, CYP2S1, DAPP1, DCANP1, DENND5B, DEPDC1B, DEPDC7, DERL3, DGAT2, DHRS9, DIPK1B, DLGAP5, DLL1, DNAJC5B, DNASE1L3, DOK3, DTL, EAF2, EBI3, EEIG1, EMP1, ENHO, ENTPD1, EPB41L2, EPHB1, EPS8, ERFE, ESPNL, FADS2, FAM110C, FAM20A, FAM222A, FAM234A, FANCD2, FBXL16, FCRL1, FCRL2, FCRL5, FCRLA, FEZ1, FGD2, FGD4, FLNB, FLT3, FNBP1L, FRAS1, FUT7, FZD1, GAB1, GABBR1, GABRA3, GALNT9, GAPT, GAS6, GFI1B, GHRL, GLI3, GNB4, GNG7, GP5, GPR155, GPR183, GPR55, GRAMD2B, GREB1, GRK3, H2AC13, H4C13, HDAC11, HES6, HIC1, HID1, HIPK2, HLA-DMA, HLA-DMB, HLA-DOA, HLA-DPA1, HLA-DPB1, HLA-DQA1, HLA-DQA2, HLA-DQB1, HLA-DRA, HLA-DRB1, HLA-DRB3, HLA-DRB4, HLA-DRB5, HRK, HS3ST1, HSPG2, HVCN1, ICAM4, ICOSLG, ID4, IER5L, IFNGR2, IFNLR1, IFT57, IGLL1, IGLL5, IKZF3, IL2RA, IL33R, IL3RA, IL6, IL7, IL7R, INSR, IQCJ-SCHIP1, IRAK3, IRF6, ITGAX, ITGB5, ITLN1, ITM2C, ITPRIPL2, JCHAIN, JHY, JUP, KCNE5, KCNG1, KCNN4, KCNQ1, KHDC1, KIF19, KLF8, KLRB1, KLRC1, KMO, KREMEN2, KRT2, KRT4, KRT72, KYNU, L1TD1, LARGE2, LAYN, LBH, LDB2, LEF1, LGALS3, LGMN, LGR6, LILRA1, LIMS2, LMNA, LMTK1, LPCAT2, LPL, LRIT1, LRP12, LRRC14B, LRRC43, LRRK1, LTB, LY86, LYL1, LYPD2, MACC1, MAF, MAST4, MBOAT1, MCOLN2, MDGA1, MED20, MEDAG, MEF2C, MELK, MGAT3, MGLL, MILR1, MKI67, MLF1, MMP25, MOB3B, MOXD1, MPP3, MRAS, MS4A1, MS4A14, MS4A3, MSRB3, MYBPC3, MYC, MYL2, MYLK, MYOF, MYRIP, MZB1, NAPSA, NCF1, NCF4, NECTIN3, NEFL, NHSL1, NIBAN3, NIPSNAP3B, NLN, NOD2, NQO1, NT5DC3, NT5E, NTNG1, NUTM2D, NXPH4, OBSL1, OCA2, OR10G2, ORC1, OSBPL10, OSBPL1A, P2RX5, P2RY13, P2RY14, P3H2, PABPN1L, PALM, PAPSS2, PBX1, PCDHGA3, PDE8B, PDGFA, PFN2, PIK3R6, PKIG, PLCD4, PLD4, PLEKHG1, PLEKHG7, PLXNB2, PMEPA1, PNKD, PNOC, POU2AF1, PPARGC1B, PPM1J, PPP1R17, PPP1R9A, PRAM1, PRDM8, PRICKLE1, PRICKLE2, PROC, PROM2, PRR21, PTGS1, PTK2, PTK6, PTP4A3, PTPN13, PTPRK, PTPRO, PVR, RAB31, RAB34, RAD54B, RALGPS2, RASSF2, RBFOX2, RBFOX3, RCN3, RECQL, RETREG1, RHEX, RIMKLA, RLBP1, RNF157, RNF207, ROR1, RORC, RPS6KA2, RRAGD, RUBCN, RUBCNL, SCARA5, SCARB1, SCT, SELL, SELP, SEMA4A, SEMA7A, SFTPD, SGCA, SH2B2, SIGLEC10, SIGLEC6, SIRPB1, SIT1, SLC10A7, SLC15A3, SLC2A5, SLC46A1, SLC4A10, SLC4A3, SLC4A4, SLC5A2, SLC6A4, SLC9A7, SLC9B1, SLITRK5, SMOX, SMPDL3B, SNN, SNX22, SOX30, SPATA9, SPC25, SPIB, SPIN3, SPINT1, SPINT2, SPR, SPTSSB, SRGAP1, ST3GAL6, ST8SIA6, STARD10, STK33, STMN1, SUPT3H, SUSD3, SYNPO, SYT17, TAFA5, TAGLN, TBC1D9, TCF4, TCF7, TCL1A, TDRD1, TFCP2L1, TFEC, TIAM2, TIGD3, TIMP2, TKTL1, TLR10, TLR9, TMEM154, TMEM273, TMEM63C, TMPRSS13, TNFRSF10A, TNFRSF10D, TNFRSF13B, TNFRSF13C, TNFRSF25, TNS3, TOP1MT, TP53I11, TPX2, TRIM47, TRIP6, TSPAN33, TTC21A, TTN, TUBB6, TWIST2, TYMS, UBXN10, UGGT2, ULK2, UNC45B, UNC93B1, VAV2, VENTX, VIT, VLDLR, VMO1, VPREB3, WDFY4, WDR86, XPNPEP2, YBX3, ZBED2, ZBTB32, ZC2HC1A, ZC3H12D, ZDHHC23, ZFP42, ZNF280D, ZNF365, ZNF717, ZWINT
